Paper: PMC11466678
Source: Rummagene, which extracts columns of genes from supplementary tables. Genes are given as human symbols even where the study used another organism, and not in the table's order.

Column: main.nxml-Table_1-Gene
Genes (9): MYH7 MB TNNC2 MYL3 TTN MYL2 CKM DES ACTA1

Column: mmc1.pdf-2-Unnamed_0; mmc3.pdf-22-Unnamed_0
Genes (5): ACTA1 MB MYL2 MYH7 CKM
